Source: Rummagene, which extracts columns of genes from supplementary tables. Genes are given as human symbols even where the study used another organism, and not in the table's order.

Genes (539): A4GALT, AATF, ABCC3, ABTB3, ACACB, ACKR3, ACSS3, ACTC1, ACTL7B, ACTL8, ACTR1A, ADAM11, ADAM32, ADAMTS10, ADAMTS17, ADAMTS8, ADARB2, ADCY5, ADCY9, ADGRL4, ADH5, ADISSP, AHDC1, AIRE, ALPK3, ANAPC1, ANKH, ANKRD52, ANP32B, AOX1, AP2A2, ARFIP2, ARHGAP10, ARHGAP22, ASAP1, ASPSCR1, ATCAY, ATF7IP, ATL3, ATOSB, ATP10A, ATP13A1, ATP1A2, ATP8A2, AVL9, B4GALT6, BAHCC1, BAK1, BIN2, BNC1, BNIP2, BPIFB6, BRF1, BRF2, BUB1, BUB1B, C1QTNF2, C1QTNF9, C2orf81, C4BPA, C5orf34, C5orf58, CA4, CACNA1E, CAMK2N1, CAPZB, CBARP, CBLN4, CCDC141, CCDC57, CCDC83, CCDC86, CCND2, CCNF, CD226, CDC42BPG, CDC42EP4, CDK19, CDO1, CDPF1, CEP295, CEP97, CFAP46, CFAP74, CHST12, CHST3, CIB4, CKAP4, CLDN1, CLEC2L, CLPTM1L, CMYA5, COL4A2, COPG1, COQ8A, COTL1, COX10, CPLX2, CPLX4, CRCT1, CROCC, CSNK1G2, CYBA, CYP27C1, CYP2D7, CYP46A1, DACT2, DCANP1, DCLK3, DDX5, DEFB124, DENND3, DHDH, DHX8, DIP2C, DIRAS3, DLG2, DLGAP1, DLGAP2, DLL1, DLST, DNA2, DNAJC27, DND1, DNTTIP2, DPH1, DPPA2, DRC1, DRG1, DTD2, DYNC1H1, E4F1, EEF1AKMT1, EFCAB8, EFNA5, EGR1, EIF1AD, EIF2AK3, ENC1, ENDOD1, ENO1, EPHA4, EPOR, EPS8L1, ESPN, ESRRG, F10, F2R, F2RL1, FADS2, FADS3, FAM135B, FAM32A, FAM53A, FAM53B, FAM78B, FAM90A7, FAT1, FBRSL1, FBXO46, FEZF2, FFAR2, FGF2, FGF23, FIBCD1, FMNL1, FNBP4, FOXN3, FOXP1, FSTL4, FTL, GABRD, GADD45G, GALNT18, GAREM2, GATAD2A, GLT8D2, GNB1, GNG11, GNG12, GOLGA3, GOLGA7B, GRID1, GRPEL1, GUCA2B, GUSB, H1-4, H1-8, HACD2, HCN3, HDAC4, HECA, HECTD4, HEG1, HERC5, HES1, HOXA5, HOXB3, HOXD3, HS3ST1, HS3ST4, HS6ST1, IBA57, ICMT, IFITM1, IFT140, IL17RA, IL20, IMMP2L, INPP5J, INTS15, IQGAP3, IRF2BPL, IRX3, ISM1, ITPKB, ITPR3, JAM2, KBTBD11, KCNA1, KCNE4, KCNH8, KCNJ3, KCNS1, KDELR3, KDM4B, KIAA0513, KLF12, KLHL11, KLHL21, KLHL25, KLHL26, KLHL29, KLHL31, KRT4, KRT7, KSR1, LAMP5, LBH, LIPC, LMF1, LMX1A, LOXHD1, LPP, LRATD1, LRP3, LRPAP1, LRRC66, LRRC8C, LTO1, MAB21L4, MACF1, MAP2K1, MAP4K3, MAPK15, MARCHF6, MBOAT2, MCF2L2, MCMBP, MDFI, MED21, MED26, MEIOC, MGMT, MINPP1, MIPOL1, MN1, MND1, MORN1, MPHOSPH8, MPPED1, MRPS9, MSX1, MTCL1, MVB12A, MVB12B, MYADML2, MYL6B, MYO1E, MYOD1, MYOM3, MYT1L, NAP1L4, NCR3LG1, NDUFS8, NEBL, NECTIN4, NEIL1, NEK4, NEUROD4, NEUROG1, NGFR, NKIRAS1, NKX3-2, NLRP10, NLRP8, NMBR, NME5, NOSIP, NOTCH1, NPHS1, NPLOC4, NR4A2, NRN1, NRN1L, NRSN2, NTM, NUCB1, NUCKS1, NUCLEOLIN, OR2A2, OSBPL6, OSTC, OTUD1, PA2G4, PABPC1, PABPN1, PARD6B, PARD6G, PASK, PAX9, PBX1, PCDHB4, PCYT2, PDE6D, PDK1, PDYN, PGPEP1, PHETA1, PI4K2B, PIGZ, PIK3C2A, PITRM1, PKN1, PLCB3, PLCH2, PMVK, PNLIPRP2, POLE, POLR1E, POLR2D, POMGNT2, PPIH, PPP1R13B, PPP1R2, PPP1R3G, PPP2R3C, PPY, PRIMA1, PRKACA, PRKAG2, PRKCE, PRR14L, PRR16, PRSS23, PSMD7, PTMS, PURA, PZP, RAB11FIP3, RAB11FIP4, RAB6B, RAD21, RAMAC, RANBP9, RAP2B, RASA2, RASGEF1C, RASL12, RBFA, RBFOX3, RBM44, RECQL4, REEP4, RERG, RETN, RFFL, RGL1, RGS14, RGS6, RHBDL1, RMDN2, RNF130, RNF138, RNF207, RORA, RPL10L, RPS6KA2, RPS6KL1, RPS9, RTN4RL1, RXRA, S100A10, SACM1L, SAFB2, SBF1, SCIN, SCTR, SEC22B, SEC61A1, SEMA6A, SEPTIN11, SERPINB5, SESN2, SESN3, SFRP1, SGCZ, SGF29, SH3RF3, SIDT1, SIGLEC15, SIT1, SKI, SLC12A7, SLC16A14, SLC1A7, SLC24A3, SLC24A5, SLC25A10, SLC25A24, SLC29A2, SLC35B2, SLC60A2, SLC7A14, SLC7A2, SLIT3, SMAP2, SMNDC1, SNED1, SNRPF, SNTG2, SNX24, SOBP, SOCS7, SOD3, SOX14, SPCS3, SPPL2A, SPTBN1, SRBD1, SRP68, STAT5A, STK10, STK24, STK38L, STMN2, SYTL1, TADA2B, TAMALIN, TBCD, TBX2, TCERG1L, TENT5A, TESK2, TFR2, THOP1, TIFA, TIMP2, TKTL2, TLCD5, TM2D1, TMCO1, TMED1, TMED9, TMEFF2, TMEM109, TMEM121, TMEM151B, TMEM18, TMEM184B, TMEM229B, TMEM45A, TMEM86A, TMPRSS13, TNFSF10, TNR, TNS2, TP53INP2, TPPP, TRA2A, TRAK1, TRAPPC4, TRIM2, TRIM28, TRIM29, TRIM47, TRIM71, TRPC6, TRPM4, TSPYL5, TTF2, TWIST1, TXNRD2, TYMS, UBE2E2, UBE2Q1, UBE3D, UBIAD1, UNC5A, URAD, USP47, UTP23, VOPP1, VSNL1, VWA2, VWA3B, WBP4, WDR37, WDR70, WFIKKN2, WSCD2, WTIP, WWP1, XKR5, XKR6, YEATS4, YIPF7, YTHDF1, YWHAQ, ZBTB2, ZBTB47, ZC3H3, ZDHHC20, ZFHX4, ZFP30, ZGLP1, ZIC1, ZNF335, ZNF350, ZNF395, ZNF578, ZNF593, ZNF648, ZNF668, ZNF696, ZNF773, ZNF862, ZNF879, ZSCAN5A
Column: 12863_2018_703_MOESM2_ESM.xlsx-Table_S1-Unnamed_7
Caption: 3 CpGs associated with SHBG in females in adolescence. These CpGs mapped to HTRA1 (cg0196**2**)  Table S1. EWAS results of total testosterone in childhood in males (P value< 0.005). Table S2. EWAS results of total testosterone in adolescence in males (P value< 0.005). Table S3. EWAS results of total testosterone in adolescence in females (P value< 0.005). Table S4. EWAS results of SHBG in childhood in males (P value< 0.005). Table S5. EWAS results of SHBG in adolescence in males (P value< 0.005). Table S6. EWAS results of SHBG in adolescence in females (P value< 0.005). Table S7. EWAS results of bioavailable testosterone in childhood in males (P value< 0.005). Table S8. EWAS results of bioavailable testosterone in adolescence in males (P value< 0.005). Table S9. EWAS results of the rs12150660 variant in childhood in males (P value < 0.005). Table S10. EWAS results of the rs12150660 variant in childhood in females (P value< 0.005). Table S11. EWAS results of the rs12150660 variant in adolescence in males (P value< 0.005). Table S12. EWAS results of the rs12150660 variant in adolescence in females (P value< 0.005). (XLSX 1551 kb)

Genes (596): AARS1, ABCA4, ABCB1, ABI3BP, ABLIM3, ABTB3, ACADL, ACO1, ACTR1A, ACTR1B, ACTR6, ADAMTS18, ADAP2, ADCK5, ADCY4, ADGRB1, ADRA1B, AFF3, AIG1, AK7, AK8, AKAP8, ALOX15, ALX3, ANK3, ANKFN1, ANKRD11, ANKRD31, ANKRD33B, ANKRD45, ANXA4, ARHGAP10, ARHGAP12, ARHGAP35, ARHGAP44, ARID5B, ARL4D, ARMC9, ATAD2, ATP13A4, B4GALNT1, BATF, BCAR3, BCL3, BICDL2, BLTP1, BMPER, BPNT1, BRAF, C11orf87, C6orf132, C6orf89, CA13, CACHD1, CACNA2D3, CADM4, CAPN11, CARS2, CATSPERQ, CBR1, CBX4, CCDC136, CCDC14, CCDC47, CCDC85C, CCL26, CCND1, CCND2, CCSAP, CD163L1, CD2, CDADC1, CDC34, CDC42BPB, CDC42BPG, CDH22, CDH6, CDK15, CDK8, CDR2, CDX1, CEP68, CEP76, CERS6, CETN3, CFAP410, CHD6, CHD9, CHRNB2, CHST2, CISD1, CLDN12, CLDN6, CLEC16A, CLNS1A, CLPB, CMTM6, CMTR1, CNIH1, CNTRL, COL18A1, COL27A1, COPS7B, CPOX, CRABP2, CRYAA, CRYBG2, CSNK1G2, CSPG4, CSPG5, CWF19L1, CXXC5, CYP2E1, CYP4V2, CYTH4, DACT3, DCC, DCTN6, DCUN1D2, DDX19A, DDX56, DDX60L, DGKI, DHX37, DIP2C, DLGAP2, DLX2, DLX5, DNAH10, DNAH17, DNAH9, DNAJB6, DNAJC3, DNASE1L2, DOT1L, DRG1, DSCC1, DYNC2I1, EBF2, EBF3, EBF4, ECEL1, EFHD2, EHD1, EIF3A, EIF4EBP1, EIF4G3, EIPR1, EMP1, EOGT, EP300, EPAS1, EPC2, EPHA2, EPHA7, EPOR, ESRRA, FADS2, FAM120A, FAM174A, FAR1, FARP1, FARSB, FAT3, FBXO33, FCSK, FGF4, FKBP8, FMNL2, FOXA1, FOXO1, FRAT2, GALNT10, GAREM2, GATA2, GDF6, GET3, GET4, GIGYF1, GIMAP7, GLI2, GLI3, GLIPR2, GNA12, GNG7, GOLGA8B, GON4L, GPC1, GPR160, GPR39, GRID2IP, GRN, GSG1L, GSK3A, H2BC3, H6PD, HACD1, HBEGF, HDAC4, HEYL, HIC2, HIVEP1, HOXA2, HPGDS, HRH2, HSPA12B, HSPA4L, HYI, IBA57, ICMT, IDE, IER2, IFT140, IGDCC4, IGF2BP3, IL12B, IL1B, IL27, IMPACT, INHBB, INPP5A, INPP5J, IREB2, IRX3, IRX6, ISL2, ISOC1, ISY1, ITGA4, JAG1, JARID2, KANSL1, KCNG4, KCNIP4, KCNK3, KCNN4, KHDRBS1, KIAA0586, KIF16B, KIF21B, KIF5C, KIRREL1, KL, KLF14, KLF16, KLF3, KLHL31, KPRP, KRT19, KRT33A, LATS2, LCE1E, LDHB, LENG8, LGALS2, LGALS9C, LHFPL2, LIAT1, LIN7B, LINGO3, LLGL1, LMBRD1, LMF1, LMX1B, LPCAT1, LRG1, LRP3, LRPPRC, LRRC30, LRRC37B, LRRC3B, LRRC55, LSAMP, LTA4H, LYSMD3, MACC1, MAP2K2, MAP3K10, MAPK4, MAST1, MCM6, MDGA2, MEIS1, METAP1D, MGMT, MICAL2, MICU3, MINAR1, MKLN1, MLLT6, MMP17, MNDA, MORN1, MSGN1, MSRB2, MTHFD1L, MTMR7, MTURN, MXD4, MYO15A, MYOC, MYOD1, MYT1, MYT1L, NADSYN1, NCKAP5L, NDUFS5, NDUFS8, NECAB2, NECTIN3, NECTIN4, NEURL1B, NFKBIE, NIPAL2, NKX3-2, NLGN1, NLRP4, NOS1, NOVA2, NPB, NR5A1, NRF1, NRG1, NRSN2, NUP153, NUP210, NUP35, NUP85, OBSL1, ODC1, OMA1, OR2A14, OR2B11, OR51A2, OR5A2, OR6P1, OR6X1, PALD1, PAQR8, PARD6B, PARP4, PAX5, PCNX3, PDCL2, PDCL3, PDE7B, PDGFC, PDGFRB, PDXK, PDXP, PEAK3, PEAR1, PFKP, PGLYRP1, PIEZO1, PIK3CB, PIK3CG, PIMREG, PITX3, PIWIL1, PKNOX2, PLD5, PLEKHA6, PLEKHH1, PLG, PLSCR3, PLXNC1, PNPT1, POLE2, POLQ, POLR2K, PPFIA3, PPFIBP2, PPP1R12C, PPP1R13B, PPP4R3A, PRAM1, PRAMEF20, PRDM11, PRDM12, PRIM1, PRKAA2, PRKAG2, PRKG1, PRPF40B, PRRT2, PRSS23, PSMB7, PTAR1, PTP4A1, PTPRE, PTPRG, QRFPR, RABGEF1, RAI1, RALGPS1, RASA3, RASAL1, RASAL2, RASGEF1A, RASL11B, RASSF2, RB1, RBM19, RCBTB1, REL, RELCH, RER1, RFLNA, RFX8, RGL1, RGS14, RGS6, RHEB, RIIAD1, RIMBP3, RIPK4, RNASET2, RNF166, RNF187, RNF207, RNF222, RNGTT, RNPEP, RNPEPL1, RORA, RPA1, RPS6KA2, RRM2, RSPH14, RTKN2, RTN4RL1, RTP5, RXRA, S100B, SAFB, SAMTOR, SARM1, SAV1, SCGB2B2, SCN4A, SDAD1, SDHAF4, SEPTIN11, SERGEF, SESN3, SF3B5, SFPQ, SFXN3, SHF, SHISA9, SHISAL1, SHROOM3, SIRT7, SLAMF6, SLC12A2, SLC12A7, SLC16A10, SLC19A3, SLC20A1, SLC22A2, SLC25A41, SLC29A2, SLC2A1, SLC2A12, SLC34A2, SLC34A3, SLC35E2B, SLC35F1, SLC35F2, SLC43A1, SLC45A3, SLC47A1, SLC51A, SLC6A13, SLC6A19, SLC9A9, SLIT1, SLK, SMO, SNCAIP, SNTG1, SNX27, SORCS2, SP6, SP9, SPEN, SPTBN2, SPTBN5, SRCIN1, SRSF12, SRSF3, SSTR2, ST14, STARD10, STARD13, STING1, STK10, STX18, SUN2, SUPT16H, SYNGR1, SYNJ2, SYT13, SYT8, SYTL3, TAFA2, TARS2, TBC1D16, TBCD, TBR1, TCEA2, TCEA3, TCERG1L, TCF7, TCF7L1, TCP11L2, TEAD3, TECPR1, TENM4, TENT5C, TEX2, TEX9, TFAP2B, TGFBR3, THEM6, THRAP3, TIGIT, TLL2, TMEM102, TMEM132D, TMEM181, TMEM270, TMEM273, TMEM42, TMEM50A, TMEM63B, TMEM65, TMPRSS6, TNFSF9, TPP1, TRABD2A, TRAIP, TRANK1, TREH, TRHR, TRIM58, TRRAP, TSC22D4, TTC24, TTC38, TXN2, TXNIP, UBE2Q1, UBE2V2, UBTF, UBXN10, UCHL1, ULBP1, UNC13A, USP22, USP31, UST, VASH1, VPS37C, WASL, WDFY2, WDR86, XXYLT1, XYLT1, ZBTB38, ZBTB46, ZBTB7C, ZC3H3, ZFAND3, ZFPM2, ZNF19, ZNF212, ZNF284, ZNF331, ZNF350, ZNF394, ZNF417, ZNF423, ZNF460, ZNF548, ZNF593, ZNF671, ZNF780B, ZNF79, ZNF836, ZNFX1, ZP2, ZRANB3, ZSCAN20, ZSCAN22
Column: 12863_2018_703_MOESM2_ESM.xlsx-Table_S2-Unnamed_7

Genes (426): AAMDC, ACTR6, ADAM11, ADAMTS1, ADAMTS16, ADARB2, ADAT1, ADGRB2, ADGRD1, AGGF1, AHDC1, AHRR, AICDA, AKAP3, AKAP8L, ALDH1L1, ALKBH5, ALPG, ALX1, ANKRD55, ANO10, ANO7, ANO8, APC2, APOB, ARHGAP42, ARHGEF10, ARID2, ARL15, ASAP1, ASB1, ASH1L, ASIP, ATG5, ATP10A, ATR, AZGP1, BCL6, BEAN1, BIN3, BMPER, C10orf95, C17orf67, C1orf21, C3orf70, C5orf58, C8orf58, C9orf153, CACNA2D3, CALM2, CAMSAP1, CARMIL1, CBS, CCDC167, CCDC85C, CCR6, CCSER1, CD164L2, CD22, CD226, CD81, CDC42EP4, CDC45, CDH4, CDX1, CERS4, CETP, CFAP74, CHST10, CILP2, CIT, CMTM6, CNTN4, COBL, COLGALT2, CRACDL, CREB5, CRTAC1, CSRNP1, CSTA, CWH43, CYP11B2, CYP2W1, CYP4F22, DAB1, DAB2, DCLRE1B, DCUN1D5, DCXR, DENND1C, DENND2C, DHRS3, DIO3, DISP2, DLGAP2, DMRT3, DMRTA2, DNAAF5, DOT1L, DPH1, DPP4, DRC5, DTL, DYRK1A, E2F8, EBF2, ECHDC2, EDIL3, EID2, ELAVL4, ELL2, EMSY, EPHB3, EPN3, EXD3, EXOC3L4, FABP5, FADS6, FAHD2B, FAM171A1, FAM209B, FAM90A1, FBRSL1, FCSK, FGF12, FLI1, FLRT2, FOXD3, FOXF1, FRMD4A, GANC, GAREM2, GATAD2A, GDF7, GGT7, GJA3, GLIS1, GNPTAB, GOLPH3, GPBP1L1, GPR37L1, GPRIN1, GRIP1, GRM4, GTPBP1, HACD2, HCLS1, HCRT, HDAC4, HECW1, HERC2, HLX, HMCN1, IDH1, IER3IP1, IGF1R, IGF2BP3, IHH, IL1A, IL38, INPP5A, INTS1, INTS3, IQGAP2, IQSEC3, IRF8, IRGC, IVL, JARID2, KCNH4, KCNJ12, KCNK15, KCNN1, KCNN4, KCNQ1, KDM6B, KIF18B, KPLCE, KPNA6, KRT8, KRTAP20-2, LAD1, LAPTM4B, LDLRAP1, LHFPL2, LHX5, LINGO1, LMCD1, LMTK1, LOXL2, LRATD1, LRATD2, LRP1B, LRP3, LRRC3, LRRC34, LRRC47, LRRC8B, LRRN1, LYPLA2, MACF1, MACROD1, MAGOH, MAML2, MAML3, MAMSTR, MAN2A2, MAP3K12, MAP7, MB21D2, MDGA1, MEGF6, MESP1, MEX3B, MGMT, MIA3, MICU1, MICU3, MINDY3, MIOS, MLLT1, MMADHC, MMP28, MMUT, MRPL19, MRPL45, MRPL58, MRPS16, MTCH1, MTG1, MTSS1, MUC5B, MYADML2, MYC, MYLK4, MYT1L, NALF1, NAPRT, NCLN, NETO2, NEUROG1, NKAPL, NKX2-6, NLRC4, NME8, NME9, NPY, NR4A2, NRXN3, NTN1, NUAK1, NUCLEOLIN, OAF, OBP2A, OPCML, OR6M1, OTP, OVGP1, PALS1, PANK4, PAX9, PCDH7, PCNX3, PDE2A, PDK1, PEX12, PGS1, PHC2, PIAS4, PIGM, PIGV, PIGZ, PKP3, PLA2G5, PLAAT4, PLEKHA6, PLOD1, PLSCR2, PMP2, POP7, POPDC2, POU4F2, PPIG, PPP4R3A, PRKRIP1, PSTK, PTPN9, PXDN, QTGAL, RAB1B, RAB5B, RAD51AP2, RASA3, RBFOX3, RBM4, RBM47, RIMOC1, RLN3, ROBO3, RPS6, RRM2, SALL4, SAMD14, SAMD5, SBK1, SCRT1, SDK1, SDK2, SEC24D, SECISBP2L, SEMA3C, SENP5, SERPINA12, SERPINB1, SERPINB12, SERPINB6, SFRP2, SGPP1, SH2D1B, SH3BP4, SHANK2, SHH, SIX6, SKI, SLC25A22, SLC25A42, SLC2A3, SLC30A3, SLC36A4, SLC43A1, SLC45A3, SLC6A16, SLC6A2, SLN, SNCAIP, SNPH, SNRPD1, SNTG2, SP6, SPEF1, SPRED2, SPTBN2, SPTSSB, SRP72, SRPK1, SSH3, STARD10, SULT2B1, SYNGR3, TACC1, TADA2B, TAMALIN, TARS1, TBC1D16, TBC1D19, TBC1D23, TENM2, TERF2, TFDP2, THBS1, TLCD2, TLX3, TMEFF1, TMEM132C, TMEM190, TMEM200A, TMEM243, TMEM250, TMEM41A, TMEM63A, TMEM69, TNRC18, TRMU, TRPM2, TRPM5, TRRAP, TSLIG2, TSNARE1, TTC39A, TTYH3, TUBA1C, UBR4, UCHL3, ULK1, UNC5D, UQCRFS1, USP29, USP3, USP49, USP7, UTP6, UXS1, VPS36, WDR91, WNT10A, WRAP73, XKR4, XKR8, YJU2B, ZBTB44, ZC3HC1, ZDHHC18, ZDHHC2, ZDHHC5, ZFPM2, ZFR2, ZFTA, ZHX3, ZKSCAN8, ZMPSTE24, ZNF229, ZNF251, ZNF292, ZNF446, ZNF560, ZNF608, ZNF665, ZNF691, ZNF699, ZNF75A, ZNF766, ZNF800, ZNRF4, ZRANB3, ZSCAN22, ZSWIM4
Column: 12863_2018_703_MOESM2_ESM.xlsx-Table_S3-Unnamed_7

Genes (534): AANAT, ABCA4, ABCB8, ABLIM3, ABRAXAS1, ABTB3, ACAD9, ACBD7, ACE, ADAMTS10, ADARB2, ADGRD1, AGBL1, AGPAT5, AIFM2, ALDH1A3, ALLC, AMOTL2, AMZ1, ANK1, ANKRD34C, APOBEC3G, APPL2, ARHGAP10, ARID5B, ARK2C, ARL1, ARL10, ARL3, ARL5B, ARSJ, ASAP1, ASB18, ASPSCR1, ATG4D, ATXN7L1, BAHCC1, BAIAP2L1, BAIAP2L2, BCAT1, BMP2, BNC2, BOC, BRINP2, BRSK2, BSX, BTBD17, C1orf159, C1orf35, C1orf87, C4orf36, C9orf152, C9orf50, CA3, CACNA2D1, CACNG8, CALY, CAMKV, CASTOR1, CCDC124, CCDC33, CCDC57, CCNG2, CDH13, CDH23, CDKL2, CEMIP, CENPT, CEP15, CEP72, CFAP144, CFAP418, CGNL1, CHCHD6, CHRDL2, CHRNA4, CISD3, CKAP2L, CLPB, CLPTM1L, CNIH4, CNNM4, CNOT11, COL14A1, COL1A2, COL23A1, COL26A1, COL4A2, COLEC12, COMMD3, CORO2B, COTL1, CPLX1, CPNE4, CPSF4L, CRACR2B, CREB3L2, CRYBA4, CTBS, CUX2, CXXC5, CYP26B1, CYP2C19, CYP2F1, CYP4V2, DAAM1, DBX2, DCLK3, DEDD2, DENND2C, DERA, DHH, DHX34, DIO3, DISP3, DLGAP2, DNAH2, DNAH3, DNAH7, DNAI3, DNAJB13, DNAJB14, DNAJB6, DNMBP, DOCK10, DOT1L, DPP7, DPPA5, DPYS, DRD5, DUSP14, DUSP7, DVL1, DYNC1I2, DYNC2I1, EBF1, EBF2, EBF3, EEF1AKMT2, EEF2K, EIF4A3, ELFN2, EMILIN1, ENGASE, EPAS1, EPHA4, EPHX1, ESRRB, ETV2, EXOSC4, FA2H, FAM174A, FAM20A, FAM53B, FARP2, FASN, FBN1, FBN2, FBP2, FBXL7, FBXO32, FBXO40, FCRLB, FGF3, FHL2, FOXE1, FOXN4, FTL, FZD8, G6PC1, GABRG3, GALNS, GALNTL6, GAREM1, GBF1, GDPD5, GFPT2, GLI3, GLT1D1, GMDS, GOLGB1, GORASP2, GPR153, GPR20, GPR68, GRIN3B, GRK1, HAPLN4, HDHD3, HERC3, HERPUD2, HID1, HIVEP2, HLCS, HMG20B, HMGA2, HMX2, HOMEZ, HOXA6, HOXA7, HS1BP3, HS3ST6, HSD17B2, HSPA4L, HTT, IARS2, IBTK, ICOS, IDH3A, IFITM3, IFT38, IGF1R, IGF2R, IL10RB, IMMP2L, INHBB, INPP5A, IRAK1BP1, IREB2, IRF6, ISM1, ITGA9, JARID2, JPH1, KATNBL1, KAZALD1, KCNE2, KCNJ14, KCNJ5, KCNK1, KCNK12, KCNQ1, KCTD12, KCTD13, KIAA0319L, KIF26A, KIF26B, KIF3A, KIF5C, KL, KLF1, KLF12, KLRG2, KNCN, KNDC1, KPNA6, KRI1, LCOR, LDLRAD3, LGI3, LHFPL3, LMF1, LNPEP, LNX1, LONP1, LOXL3, LPCAT1, LRFN2, LRP1, LRRC4C, LRRN1, MACIR, MACROD1, MAML2, MAP2K2, MAP7, MAP7D1, MAPK13, MAST1, MAST3, MATK, MC3R, MCMBP, MECOM, MED10, MED12L, MEIS1, MEST, METAP1, METTL5, MEX3B, MGST3, MIDN, MIEF1, MITF, MKX, MMP14, MMP25, MNS1, MNT, MRPL58, MT1F, MUC5B, MXD4, MYL5, MYO10, MYO18B, MYOD1, MYT1L, NAA30, NAGLU, NAV2, NCK1, NCKAP1L, NCLN, NEUROD2, NFIX, NHSL3, NID2, NINJ2, NKTR, NLK, NMNAT2, NOL11, NOP14, NOS3, NOTCH3, NPAS2, NPHP4, NPR3, NRF1, NRROS, NSMCE2, NTAN1, NUTM1, OMA1, OR2L13, OR2M3, OR9Q1, OSR1, OTOR, PACS1, PARP1, PARP14, PAX5, PAX9, PBX1, PBX4, PCGF2, PCNT, PCYOX1, PDCD1, PDCL2, PDE11A, PDE4DIP, PDGFRA, PDZD8, PEBP4, PEX12, PEX5L, PIEZO2, PIGK, PIK3CA, PIK3CD, PIP5K1C, PKP3, PLD6, PLEK2, PLEKHM3, PLPBP, PLSCR1, PNP, POC1B, POLE2, POLR2C, POLR2G, POLRMT, POPDC2, POTEH, PPM1F, PPP2CA, PPP2R2C, PPP6R1, PRDM6, PRELID3B, PRPF18, PRPF38B, PRSS16, PRSS3, PSMA2, PTDSS1, PTDSS2, PTGER4, PTGS2, PTH2R, PTK6, PTPN23, PTPRG, PTPRZ1, PZP, RAB12, RAB15, RAB40B, RAD21, RANBP2, RASA3, RAVER2, RAX, RBM12B, RBM15B, RBM44, RBM46, RBM5, RBP4, RGMB, RGS10, RHOQ, RIIAD1, RILPL1, RIMS1, RIN2, RNF130, RNF208, RNF220, ROR2, RORA, RPA1, RPS6KL1, SCAMP5, SCN9A, SDK1, SEMA5B, SEPTIN1, SFRP5, SFSWAP, SGMS2, SH2B2, SH3BP4, SHANK2, SHC3, SHH, SHISA2, SHISA6, SIK3, SLC11A1, SLC13A4, SLC17A9, SLC1A7, SLC22A2, SLC27A3, SLC2A12, SLC34A3, SLC36A2, SLC41A1, SLFN12L, SLX9, SNX27, SOBP, SORL1, SOSTDC1, SPAG4, SPC24, SPTBN4, SRC, SRD5A1, SSUH2, ST14, ST8SIA5, STMN3, STPG1, STRAP, SUPV3L1, TBC1D10B, TBC1D2, TBX10, TCF7L1, TGFBR3, TGIF2, THBS2, TIGD3, TINAGL1, TIPE3, TLE1, TLX2, TM9SF3, TMED9, TMEM132D, TMEM143, TMEM209, TMEM33, TMEM63C, TMTC1, TNFAIP6, TNFRSF13B, TNFRSF1B, TNFRSF4, TRAP1, TRAPPC12, TRIM65, TRIP13, TRPM5, TRPS1, TSNARE1, TSPAN18, TTLL9, TTYH3, TWSG1, UAP1, UHRF2, ULK1, UNC5B, USP13, USP43, UST, UTP6, VWA3B, WDFY1, WDR27, WDR90, WHRN, WNT10A, WNT2B, YBX2, ZBED4, ZBTB2, ZBTB46, ZC3H13, ZC3H7A, ZCCHC14, ZFPM1, ZFR, ZFTA, ZG16B, ZMYM6, ZNF101, ZNF346, ZNF518B, ZNF532, ZNF672, ZNF695, ZNF718, ZNF766, ZNF773, ZNF827
Column: 12863_2018_703_MOESM2_ESM.xlsx-Table_S4-Unnamed_7

Genes (393): ABTB2, ACTN2, ACTR1B, ADAM32, ADAMTS2, ADGRB1, ADRA2A, AFF3, AK8, AKAP8, ALDH1L1, ALOX12B, ALOX5, ANK1, AOX1, AP2A2, ARFGEF3, ARHGAP40, ARHGAP45, ARHGEF28, ARHGEF3, ARID3A, ARMC9, ARSI, ASPNAT, ATAD3B, ATP1B3, ATP6V1C1, AXIN2, B4GALNT1, BARHL1, BATF3, BBS5, BMP7, BMPER, BOC, C19orf38, C1orf35, C2CD2, CALML6, CAMKMT, CAPN11, CAPZB, CCDC149, CCDC88B, CCNB1, CCNL1, CD163L1, CD22, CDH11, CDK4, CDK5RAP3, CELSR3, CEP70, CERS6, CFAP100, CFAP418, CFAP74, CFAP91, CHD9, CHI3L1, CHID1, CHRM3, CHRNB2, CHST10, CHSY1, CLDN1, CLEC16A, CNFN, CNNM4, COL23A1, COL4A2, COL5A1, COPG2, CPLX1, CREG2, CRYL1, CSPG4, CST1, CUBN, CUX2, CXXC4, DAGLA, DEFB108B, DGKE, DIP2B, DMRTA2, DNAJB6, DNAJC13, DNAJC4, DPPA2, DTX4, DUSP1, EBF2, EBF3, EDIL3, EEF2K, EFCAB11, EFHC1, EGR4, ELMO1, EP400, EPAS1, ERRFI1, EXOC3, F10, F3, FAM117B, FAM43A, FBN2, FBXO16, FDX1, FGF4, FMN1, FOXK1, FRYL, GAK, GALNT10, GCAT, GCM1, GGCT, GGTLC1, GLB1L2, GLMP, GOLPH3, GOT1, GPC1, GPR148, GRAMD2B, GRID1, GRIN2D, GRK7, GUCA2B, GYPB, HAND1, HEBP2, HELZ2, HGS, HJURP, HOXA7, HOXA9, HPCA, HS3ST6, HSD17B4, HSPA13, HSPH1, IFI27L2, IGIP, IL16, IL7, IRF8, IRS2, ITGB5, ITPR3, JARID2, KATNIP, KAZALD1, KCNK12, KCTD2, KDM4B, KERA, KIF24, KIF7, KLHL11, KLHL26, LATS2, LHB, LILRA4, LINGO4, LIPK, LIX1L, LMF1, LRIG1, LRP5, LRRC1, LRRC34, LRRK1, LRRTM4, LSM4, LYPLAL1, MACC1, MAGI2, MAN2A1, MAP1S, MAP3K1, MAPK4, MAST1, MCPH1, MCRIP2, MED28, MEF2D, METTL2A, MGARP, MIIP, MNT, MOB3B, MORN1, MPPED1, MRFAP1, MRGPRD, MRPL12, MTA1, MTOR, MYO1D, NALF1, NAPA, NDUFC1, NECAB1, NECTIN4, NEFL, NEK4, NEURL3, NFKBIE, NINJ2, NMU, NOA1, NPAP1, NPAS2, NPHP4, NR0B2, NRIP1, NRXN3, NUBP1, NUDCD3, NUDT14, NUMBL, NUS1, NXPH4, OCLN, ODAPH, ONECUT2, OR6T1, OSR1, OXTR, PAIP2B, PALS1, PANK4, PBX1, PCGF3, PCM1, PDHA2, PDZRN4, PGD, PGLS, PHGDH, PIMREG, PIP4K2A, PITPNM2, PITX1, PLA1A, PLCL1, PLD6, PLEKHA6, PLEKHH2, PLPPR1, PLSCR3, PLXNC1, POU4F3, PPP2R5A, PPP2R5E, PRMT6, PRR12, PTDSS2, PTPN23, QTGAL, R3HCC1, RAB10, RAB30, RAB3B, RAB3GAP1, RAB40C, RAB4A, RALB, RASA3, RASGRF2, REM1, RESP18, REXO1, RFK, RGPD2, RIMBP3, RIN3, RMI2, RMND5B, RNF122, RNF168, RNF213, ROGDI, RPL5, RPS19BP1, RTKN2, RYR2, SCGB2A1, SCGN, SDK1, SEC22A, SELENBP1, SEPHS2, SEPTIN11, SERPINB9, SETD7, SGPP2, SH3RF3, SHANK2, SHANK3, SHD, SHISAL2A, SKOR1, SLC15A1, SLC16A10, SLC19A3, SLC25A22, SLC25A23, SLC2A1, SLC30A1, SLC35B1, SLC35F1, SLC45A1, SLC49A3, SLX4, SMG1, SNIP1, SNRNP27, SORCS2, SORL1, SORT1, SOX5, SPEG, SPINK2, SPMIP3, SRSF4, ST14, ST8SIA5, STK24, STK32B, STK32C, STOX2, SUSD6, SVIL, TAFA2, TAOK1, TCERG1L, TDP2, TEAD3, TFAP2E, TFCP2L1, TGOLN2, TJP2, TMEFF2, TMEM218, TMEM229B, TNFSF9, TNS3, TPPP, TRAK1, TRAM2, TRHDE, TRIB3, TRPM4, TTBK1, TUBGCP6, UBA2, UBALD1, UGT8, UNC13A, UNC93B1, USP10, USP19, UXS1, VDAC2, VPS37C, VWA3A, VXN, WBP2NL, WDR27, WHAMM, WNT9A, XRCC2, XTBD1, YPEL1, YTHDF1, YY1, ZER1, ZHX2, ZIK1, ZNF257, ZNF385B, ZNF43, ZNF442, ZNF608, ZNF79, ZNF875, ZYG11A
Column: 12863_2018_703_MOESM2_ESM.xlsx-Table_S5-Unnamed_7

Paper: PMC6295101 (part 1 of 2)
